Paper: PMC9228236
Gene lists read by software from the paper's tables and supplementary files (Rummagene). Names were converted to human gene symbols, whatever the organism studied; row order is not kept.

Column: pharmaceuticals-15-00704.nxml--Gene_Symbol
Caption: step at 4 °C. The specific primers used in this study are detailed in **Table 7**  Primer lists of qRT-PCR (5′ -> 3′)ANK3CA2CDH3COL13A1ESRP1FABP5KRT6AROBO4SLC43A3TMPRSS4VSTM4GAPDH
Genes (15): GRHL2, FABP5, SLC43A3, AUTS2, CA2, CNTNAP2, ANK3, ADGRL2, CDH3, ESRP1, ROBO4, KRT6A, TMPRSS4, SDC2, COL13A1

Column: pharmaceuticals-15-00704.nxml--Gene_Name
Caption: step at 4 °C. The specific primers used in this study are detailed in **Table 7**  Primer lists of qRT-PCR (5′ -> 3′)ANK3CA2CDH3COL13A1ESRP1FABP5KRT6AROBO4SLC43A3TMPRSS4VSTM4GAPDH
Genes (12): ANK3, CA2, ROBO4, KRT6A, FABP5, COL13A1, CDH3, VSTM4, TMPRSS4, GAPDH, ESRP1, SLC43A3
